Paper: PMC5028082
Source: Rummagene, which extracts columns of genes from supplementary tables. Genes are given as human symbols even where the study used another organism, and not in the table's order.

Column: ijn-11-4657.nxml--Gene
Caption: that participate in different cell functions were analyzed. The genes studied are summarized in **Table 1**  Changes in the expression of selected genes in the Jurkat cell lineACTBB2MBAXBCL2A1BIRC2BIRC3CCL2CCND1CDKN1ACDKN1BCEBPBCYP19A1FASNGADD45AGYS1IKBKBIL-2IL-8JUNMDM2NAIPPPARGPRKCEPTCH1RBP1VEGFA
Genes (25): ACTB B2M BAX BCL2A1 BIRC2 BIRC3 CCL2 CCND1 CDKN1A CDKN1B CEBPB CYP19A1 FASN GADD45A GYS1 IKBKB IL2 JUN MDM2 NAIP PPARG PRKCE PTCH1 RBP1 VEGFA
